Gene lists read by software from the paper's tables and supplementary files (Rummagene). Names were converted to human gene symbols, whatever the organism studied; row order is not kept.

Genes (6): C2, C3, C4A, C5, C6, C7
Column: lnad034_suppl_Supplementary_Figures.pdf-3-Unnamed_4

Genes (17): ELAVL1, FTO, G3BP1, HNRNPA2B1, HNRNPC, IGF2BP3, METTL14, METTL16, METTL3, METTL5, RBMX, WTAP, YTHDC2, YTHDF1, YTHDF2, YTHDF3, ZCCHC4
Column: lnad034_suppl_Supplementary_Figures.pdf-3-Healthy

Genes (7): C2, C3, C4A, C5, C6, C7, C9
Column: lnad034_suppl_Supplementary_Table_S1.xlsx-Sheet1-Sample_ID

Paper: PMC11749566
